Source: Rummagene, which extracts columns of genes from supplementary tables. Genes are given as human symbols even where the study used another organism, and not in the table's order.

Genes (5): GAPDH TFEB THBS1 ATG5 ATG7
Column: cells-13-01907.nxml-Table_1-Gene

Genes (33): HSD17B2 TGFB1I1 PDLIM5 SPARC RPA3 FHL2 RDH10 PALLD PDLIM1 FLNA TPM4 GLIPR2 EZR ZYX LIMS1 PDLIM7 PPME1 LMCD1 PDLIM4 MYH9 ILK CNN2 PRDX6 ALDH1A3 PAWR THBS1 NDRG1 TAGLN2 TAGLN CCN2 MYL9 GPRC5A CRYAB
Column: cells-13-01907.nxml-Table_2-Gene_ID

Paper: PMC11593289
